Paper: PMC6787505
Source: Rummagene, which extracts columns of genes from supplementary tables. Genes are given as human symbols even where the study used another organism, and not in the table's order.

Column: JCMM-23-7063.nxml--Gene
Caption: discovery rate. However, interesting trends were seen from the 12 genes with P‐value < .0**5**  (A) Top 20 genes that predict Ara‐C responsiveness. (B) Genes that predict Ara‐C responsiveness (non‐synonymous variants, P value < .05)(A)MAN1B1AK2SLC4A8CCDC146CCDC14SLC9A5KAT2AMAN2B1PRAMEF20DEPDC5ZANBX284668.3SCN10ATECSNX13ADAM22NRP1PARD3APPSEC14L3(B)HDAC8CRYBG3PRSS3MYH7
Genes (23): ADAM22, AK2, APP, CCDC14, CCDC146, CRYBG3, DEPDC5, HDAC8, KAT2A, MAN1B1, MAN2B1, MYH7, NRP1, PARD3, PRAMEF20, PRSS3, SCN10A, SEC14L3, SLC4A8, SLC9A5, SNX13, TEC, ZAN
